Paper: PMC11611733
Source: Rummagene, which extracts columns of genes from supplementary tables. Genes are given as human symbols even where the study used another organism, and not in the table's order.

Column: 41430_2024_Article_1486.nxml-Table_1-Exposure; 41430_2024_Article_1486.nxml-Table_2-Exposure; 41430_2024_1486_MOESM1_ESM.docx-3-Unnamed_0
Genes (23): IL5, IL17A, IL4, CCL2, TNFSF10, VEGFA, KITLG, IL18, HGF, CCL5, IL13, IL7, IL2, IL6, CCL27, IL16, CXCL1, IL10, CXCL8, IL9, CXCL9, CCL7, MIF
